Paper: PMC12084003 (part 1 of 2)
Source: Rummagene, which extracts columns of genes from supplementary tables. Genes are given as human symbols even where the study used another organism, and not in the table's order.

Column: mmc2.xlsx-Figure_S3C-Overlapped_genes_928_genes
Genes (907): ARMH4, RAB22A, HS1BP3, ELK3, SLC25A30, COL5A2, VLDLR, CDC50A, LRP10, SLC6A15, RFX4, LYNX1, CSF1, HIBADH, KLHL36, B4GALT4, DNASE2, MMP14, SCN4B, FTL, TSPAN7, SPECC1, CX3CL1, FCGRT, STAT2, GPR137B, ANKRD12, KCNJ13, EPHX1, PXDC1, ATOSB, ITGAV, ITGB8, GNS, TRAPPC6B, HELZ, NR3C2, ANXA2, ARB2A, KLHDC8B, ZNF484, PKD1L2, GPM6B, GABARAP, HRK, RO60, ADGRB3, CYLD, SLC44A2, RTN4, SCARB2, ZC3H12C, MAN1A2, NAV2, LRRC58, DYNLT3, ZSWIM8, TMEM53, HIPK3, DDR1, SLC16A7, MDM2, CPEB4, REEP3, EDNRB, SAR1B, SIL1, PDLIM5, LIMCH1, ADHFE1, IQUB, GOLGA2, SNX2, IRF9, RAB6A, ZFP36, WWTR1, ANKRD50, SLIT1, SCP2, EVI5, TOB1, UBASH3B, NR2F1, ZFP36L2, SEMA3C, TBC1D23, PRKN, IGF2R, ARL6IP5, CCN2, PRICKLE2, NADSYN1, ATP1B2, WIPI1, LONRF2, RHCG, TNFRSF10D, ARHGAP29, ADAMTS3, ACHE, NIM1K, ELFN2, CYBRD1, NCKAP1, JDP2, EXOC8, GSTM2, ZFAND6, ERAP2, ZBTB20, TFE3, REEP2, RNF19A, SHC1, MXRA7, LMBRD2, SH2D3C, CDC37L1, NCAM1, FBXL5, DGKB, SH3KBP1, DAZAP2, MAML2, NR3C1, SMPD1, NRP2, GATM, SPOCK2, MVP, PACRG, TMEM59L, FOXN3, EFR3A, AHRR, SCRN1, ARMCX1, HCFC2, HEY1, KITLG, ATF6, COL1A2, RABGAP1, IGFBP5, FGF11, SSR1, FLNC, CTSL, UBE2H, SLCO1C1, LRRTM2, RHOBTB3, IFFO2, LYPLAL1, MICAL2, CRB1, TAP1, ERO1B, HSDL2, ICAM5, PCGF5, VPS37A, PCDHGA10, BTG2, HTRA1, FBXW11, EXD2, PLCL1, RAB7A, CLCN3, FLRT1, CPEB1, CPQ, ARHGEF3, ICAM1, USP9X, RAB5A, LIPA, PI15, OPTN, BPNT2, S100A10, SGPP1, TC2N, GDI1, B4GALNT3, BTBD1, KLF12, TEAD1, ZMAT3, ZBED11, ITFG1, RHBDF1, BHLHE41, NPAS3, GNG12, ZNF44, SHC2, DDX60L, PRSS23, OSTM1, ENPP5, PRUNE2, SLC9A9, SERINC3, RNF217, PTP4A1, HEY2, CANX, TICAM1, RAB39B, DKK3, GM2A, EPS15, LACTB, PLS3, VCAM1, APOL2, AFF4, SCAMP1, IFNAR1, EEF1A2, SYT1, CLASP2, PERP, STX7, SNX32, RUSC2, MID2, PCDHB3, BRI3, EHD2, COL1A1, RAB37, GABARAPL1, DMXL1, ACCS, CLIP3, TMEM64, DOP1A, FAM8A1, PINK1, SHTN1, B2M, RND2, HSD17B12, PLD3, FAM171B, SRPK2, DPP8, HMGXB3, TVP23B, PNPLA8, LYST, DACT3, TAPT1, PTEN, IFI16, MTMR11, GLIS3, RETSAT, RAP2A, PGAP1, NIPA1, MOB1B, UBL3, BHLHE40, ACSL6, CIMAP3, ADD3, RAB29, CPEB2, RETREG1, PSAP, KLHL5, SYPL1, DEPTOR, DTNA, SLC30A1, PTGDS, SPTBN4, JADE2, VASN, SLC7A11, SMIM30, BAIAP2, CLEC18B, DIP2B, GAL3ST4, NADK2, NMNAT3, ADAM17, SAT2, CDK20, RNASEL, MCAM, WIPF1, MYO9A, DNAAF9, GRIN2D, GINM1, SLC4A11, TIPARP, CELSR1, FNIP1, SCOC, RAB33B, CREB5, OSGIN2, SPATA18, CRYAB, CDKN1A, NDFIP2, YPEL5, SAMD8, TMEM63C, EAF1, MOXD1, EMC2, WBP2, MASP1, GALC, RNF11, RRAGC, LIMS1, TMEM106B, TNFRSF19, DIRAS2, HEXB, CTBS, GOLM2, CAMK2D, RBM20, CD99, FNDC3B, HAP1, IL6ST, TMEM131, RNF141, DNAJB9, DRC1, IDS, FRY, SEZ6L2, TAPBP, TERF2IP, ITGB4, TRIM9, SLC35F5, SNAP91, DNAJC3, ASAH1, SNX24, DNAJB2, SLC27A1, FAT3, VIM, KCNN3, RHOC, SMOX, SPARC, CHRD, ATP6AP1, TMOD2, AKAP11, LRP1B, HLA-A, MAP1LC3C, ACBD5, DGKA, RAB9A, ATP6V1H, SETD7, TPP1, AHNAK, TMBIM1, FRRS1L, ATP10D, HMOX1, ARHGAP42, FOS, ANKRD6, TNFRSF10C, SGIP1, ZFYVE1, BMPR2, ACSS3, LZTS3, VAT1, USP2, PPP2CB, UNC79, H2BC21, ENDOD1, GPD1L, RBM24, CDH1, MAN1A1, ARHGAP5, CAPN5, CPT1A, MYO16, SUSD6, ZNF415, ZBBX, TRIM22, KCND1, SSPN, CERT1, KAZN, WASL, RORA, ZBTB6, GPR137C, HERC6, KIF1A, PRNP, NDFIP1, PHLDA1, FBXO8, GRHL3, ZBTB7B, MBTPS2, COQ10B, HLA-E, ORAI3, SPP1, CDC42EP1, HLA-B, SPAG9, LDLRAD3, NKIRAS1, PPP3CB, SNX14, SASH1, PLCB1, JMY, CALCOCO1, CLSTN3, DLG4, ITGA6, TANC1, ADAMTSL1, NFE2L1, RAB12, ABHD4, WASHC4, GABBR2, IFITM1, ZNF25, ATF3, FGFR3, LRRN2, PPARA, SMIM29, FAM199X, LDHD, SORBS1, SLC46A3, CHMP2B, SDK1, SAMD4A, LIX1L, RNF14, SNX3, THAP2, LY6H, PLAAT3, CYSTM1, HINT3, RTCA, SECISBP2L, ZNF737, LTAP1, TMED7, ITM2B, SCN3A, FRMD5, RAB18, IGIP, GPR158, GDAP1L1, ALPK3, RC3H1, ADAMTS14, THRB, SYT17, WDFY3, KLHL24, XPR1, KLHL28, TRIM2, AKR1C1, TSC22D1, ALDH6A1, TSHZ2, ACOX1, F2RL1, VAMP2, ATP6AP2, STX6, RABGAP1L, QKI, PLEKHG5, CLU, ACBD3, ATP6V1G2, SIRT2, SNCA, PTPRM, CDO1, PLTP, HMGCL, SLC25A25, RYBP, IFIH1, NARS1, FRS2, SHFL, IFI27L2, TIGAR, NBEAL1, ITGA3, VPS13C, STYX, ATP2B4, INSYN2B, NDST3, RUFY3, GPRASP1, C1GALT1, CD44, SPRING1, SESN3, KLF8, HSD17B14, LNPK, BCAN, HSPB8, YIPF6, AKAP9, PROX1, CNN1, ATOSA, REEP5, ITPKB, LIFR, FLCN, SARAF, JAZF1, USP32, ARHGEF4, CYP27A1, CDKL5, RAB31, BMP7, ITPRID2, KDM4C, ABAT, LAMA2, C7orf57, SNX16, ADCY2, SLC3A2, TGFB2, BLOC1S2, CRIM1, PARD3B, ZFAND3, GRIN2B, ZNF836, SCPEP1, NBR1, NF1, NEU1, STX3, SORBS2, EGF, EPS8L2, THSD4, MAF, NRCAM, STK32A, ENPP4, TAX1BP1, CFAP221, PGPEP1, SAT1, RABGGTB, RFK, LRP1, MIGA1, RHOQ, SCG2, CNTNAP1, SERINC1, RFTN2, NR2F2, SNRNP27, PRAG1, KAT2B, DNAJC18, SDCBP, SMAD2, CDKL2, NIPAL3, RAB3IL1, KCND3, NCOA4, LRRC7, LUM, BCL9L, MAP1LC3B, C22orf23, EFNA1, SOX9, SLC17A5, ADGRV1, RENBP, EMC7, EVA1C, DHRS3, DGCR6, SGCB, UST, NECTIN3, GALNT17, NEK6, P4HTM, CADM4, NPC2, GPC4, ACVR1, GYG1, CCDC112, TWF1, CFAP418, HEXA, EMP3, INHBB, ANKIB1, CDKN2B, DNAJC6, PLA2G12A, TACC1, GOLGA7, PICALM, LAMP2, SIPA1L2, HADHB, SNPH, TMEM50B, NFE2L2, SLC33A1, CA14, FAM107A, IGFBP7, TMEM59, MAFG, FBXO32, TMEM130, CRYL1, CPNE8, HMGCLL1, RANBP9, SBDS, CCDC170, UFM1, DSCAML1, MANBA, IDUA, CAPN7, STAT3, NEBL, SYNJ1, LRRC43, ZC2HC1A, RIOK3, GPR37L1, WSB2, C1orf54, CAV2, ABCD2, PPL, GPM6A, VEGFB, ME1, PLD6, LRP2, TXLNB, LAMB2, DCT, CCSER2, RNF13, SNTB1, RNF146, FAM161B, RAB5B, CCPG1, PPM1K, EXOC1, RHBDL1, STOM, MMP15, SLC67A1, INKA2, CACUL1, ATG2B, HIGD1A, SH3BP4, WDR26, UBE2W, NABP1, SNX30, SMAD9, RAB3GAP2, MXI1, TMEM167B, MINDY2, UHMK1, CAMTA2, SCRG1, MEGF10, TMTC2, THBS2, COL8A1, NLGN1, BTBD10, OAT, NUDT4, SERPINE1, GNAO1, SGTB, CLN8, ATP6V1A, ITM2C, ATP6V0A1, SNRPN, PROS1, H2BC5, GOLGA5, NDRG1, FKBP9, CA2, CLDND1, LGALS3BP, S100A16, SCYL2, C1S, NAT16, PRXL2C, RRAGD, PCDHGC3, TCP11L2, SFXN3, LMTK3, RNF182, PFKFB2, EMP1, BCL6, STAT6, SMARCA2, EFCAB14, KLF6, CDS2, RPE65, ABCA2, ANXA4, SLC5A12, CRACD, NBEA, PTK2B, TMEM192, MROH1, ACTA2, SEL1L, SRPX2, TMCC1, CXXC5, LRCH2, SULF2, LMBRD1, FEM1C, RIT1, SKAP2, PFKM, STX12, ATP6V1D, CRTAP, GPR155, SCAPER, PLEKHM3, FBXL2, SRGAP1, EIF5A2, PJA2, CCDC159, OSBPL6, GRIA1, ATAD1, DCDC2, WWC1, ABCG4, FAM135A, SLFN5, COL4A5, IL10RB, PDE1C, SLC35G2, CCDC186, RMDN1, SPIRE1, MYOF, NRBP2, ADGRG1, MLC1, MAN2B2, EDIL3, PCDHGB7, PLXDC2, GSTM4, ATP6V1E1, NDRG4, ATXN1, SLC43A2, MRC2, DNAI3, GLB1, COL6A1, PLP1, ANKFN1, CPNE3, CHST3, ITIH5, DPP7, FAS, SQOR, VWA5A, ERLEC1, SLC15A2, SPAG8, SCG5, SERINC5, NAPB, MYH14, ZDHHC2, CD164, RAB21, UAP1L1, PTPN3, PPM1H, FMN1, SPARCL1, PIK3CD, TNFRSF1A, ARHGAP21, AAK1, DOK6, CAB39L, AVL9, EBF1, FBXO2, KATNAL1, XIAP, ENO2, SHANK2, CPM, ZNF91, CLIP4, RBM47, ITGA7, NTRK2, MPC1, DPF3, JPH4, TTYH2, PURA, STXBP1, SIDT2, PPIC, HYCC2, PMM1, RFX3, CCDC32, LGALS3, IRS2, ADAM9, PRODH, LIN7C, MAP1B, STAM2, VCPIP1, OLFML2A, RAB2B, CHMP5, TAOK1, CAMSAP2, TIMP2, BLVRB, UBTD1, PDE3A, SQSTM1, ABCA1, MAP9, SMIM10L2A, SIAE

Column: mmc2.xlsx-Figure_S3C-Only_in_Up_in_High-ROS_NPC_1213_genes
Genes (1048): PTPRH, DGKE, EMD, NUDT7, GADD45A, SLC10A7, FBXO22, CEPT1, IGDCC4, TMEM91, FCHO2, ATP13A4, TMEM190, IQGAP2, ZNF433, BAIAP3, TNFRSF10B, SLC8B1, ERVH48-1, ROBO3, CDK18, MOSPD2, OTUD1, ZNF844, SERINC4, HNRNPU, DCAF17, SFTPA2, FAM234B, SLC35A1, CDC42BPG, TYW5, PGM2L1, TRUB1, PCDH18, ARMCX4, CHRNA4, PIDD1, PIWIL2, BBC3, EIF4A2, EQTN, CPD, TTC14, AGFG1, PKDREJ, ART5, PRKAG2, TESK2, ASNS, SLC35B3, PPIL4, ISCU, NHSL2, PDGFRB, CLPX, UBN2, PPARGC1B, HSD17B13, STK3, TUB, KIZ, SPATA7, ACAP2, BIRC2, CITED1, CD46, PREX1, ZBTB41, TNS1, ARL1, CLEC18A, RP2, LYSMD1, FHIP2A, FOXN2, LOXL4, SLC4A7, SNX25, GAA, ELF4, AFTPH, FHIT, HDHD2, CDKN1B, FAM20A, GREM2, IL13RA2, UBA6, SLC28A2, HRC, FZD9, SLC16A14, LRRC70, SERTAD2, LRCH4, POLH, KDM1B, ZNF564, NR1D2, DENND2D, MSI1, ADPRM, UBE2V1, CAPS2, SGSM1, TUT7, IMPA1, CDHR1, CATSPERG, ERP44, TSPO2, EPM2AIP1, DCUN1D3, COL6A2, CEP20, HDAC5, CNOT6L, UQCC6, EIF4B, DUSP19, TBL1XR1, GUCA1B, TMEM54, BCL2L13, NUFIP2, BAZ2A, ZNF518A, RPS6KA6, IKZF2, FBXL13, GEM, CXorf38, PTGES, CD274, FGFBP3, EEF2, ZNF397, ULBP1, PIK3CA, OTUD7B, MRPL10, HBP1, LONRF1, ZNF529, GP1BA, LIPG, POLK, GID4, WSB1, UNC5B, TRAF5, CRELD1, SDK2, TRAF6, CARMIL3, LSAMP, HDAC10, TNFSF9, BTF3L4, EIF2S3, CEP295NL, H2BC11, GDPD1, NOMO2, NMD3, GSDMB, CYP2R1, PDE4A, CHP1, SLC12A4, ZNF441, MEST, CRB2, INTU, SLC7A5, PTCHD1, LMAN1, TOMM20, TSLIG2, NR1D1, UVSSA, DOCK6, ZBTB37, FOSL1, CATIP, CNEP1R1, EFCAB13, HERPUD1, TRAPPC8, ATP8A1, PRKAB2, PCK2, IRAK2, PODN, SP6, CEP85L, PPFIBP1, ZNF652, EXD3, ANKRA2, ANXA9, TTC17, TMF1, JAK3, DAAM1, ENTPD4, CEP97, BCAS4, ZNF254, ZNF185, MAN2C1, PIR, MIB1, IL3RA, OXA1L, NOAZFP, PPM1A, CAPS, PHF1, EDEM1, PLCD1, CRY2, HSF2, PLXDC1, TMEM47, TATDN3, POC1B, DUSP15, OXR1, CMBL, NEK3, TRIM16, ADAT2, GOLGA8R, CCDC88B, PANK3, ARSK, RYR1, SLC4A5, WASF2, VANGL2, ASPDH, ARRDC3, SETDB2, SLC66A3, ITCH, EIF2D, EIF3D, THNSL2, AHCYL2, ASS1, SLC36A4, ADSS1, MAP3K7, ZNF585A, TGM2, COPS2, GDAP2, SIDT1, HSPA4L, TVP23C, BBS7, RGS16, FUT5, CCNG1, LRRC19, TCIM, GFRA1, THAP6, CXCR6, RTN4RL1, SARDH, RAD52, ZBTB43, VXN, NMRK2, PPP1R15B, TMEM8B, MYH7B, AMN1, ZBTB44, HAPLN2, TMEM101, CALCRL, RSL24D1, CDH18, BST2, WHRN, RLIM, LEPR, ALDH1L2, PAIP2B, SLC13A3, KPNA1, ZNF805, SYCP2L, TUBG2, DNAH12, ZNF451, ZNF571, NPAS1, ACTN3, RNF19B, KATNBL1, MYLK3, TMLHE, BTG1, ERCC6, TAB3, MBD5, CCDC183, ZKSCAN8, LFNG, TTC39B, TMEM120A, CXCL14, ICA1, MAN2A2, HMBOX1, ST6GALNAC4, F11R, NAPG, CARS1, FER1L5, ENPP2, PIKFYVE, PTBP3, BEND7, HERC3, STN1, KRABD5, APOBEC3D, INPP1, TRIQK, SAP25, SAXO4, ADCY5, PCMTD1, CRYZL1, EZH1, IGDCC3, STAT5A, DENND4C, TTBK2, C1QTNF12, SRMS, SEPSECS, PIP5KL1, MKLN1, ABCB6, TGFB1, ZNF841, DBP, RUMY3, ESD, CLCN5, ABCA5, GLS, RASGRP4, ABCA7, SWT1, EEF1A1, C1orf52, NUTM2F, RAB11FIP2, FOXO1, CCP110, CREBRF, DIO3, DDB2, PHC3, NGFR, KBTBD3, EPHA2, ITGA5, EPHB1, ZNF467, TMEM69, DNHD1, TCF7L1, GULP1, PIGL, PCDHB4, ZNF383, SNRNP48, STXBP3, MON2, MAP3K2, RPS6KA2, DUSP16, ITGA2B, ANKRD33B, PLIN4, TUT4, PRKCD, NOA1, TLCD5, LATS1, DPH6, TMEM87B, RNFT2, SLC5A3, ACSS1, ARHGAP32, ABRAXAS1, ZXDA, NOL4L, USP45, MUSTN1, GTF3C3, XPNPEP3, PTCH1, FBXL20, EDEM3, FXR1, FDXR, GALNT8, ACBD7, TINCR, TRAPPC11, MAPK13, RPL12, PCNP, HEATR4, HMGCS1, DBT, MYEF2, PPP1R3B, DPH5, SYTL1, TF, PGGHG, AHCYL1, INPP5D, NRN1, ANO10, LPCAT4, THBS3, KDM7A, ATE1, CREB3L1, PLK2, NPC1, AEBP2, CEP44, CD4, STXBP5, GDF15, HDAC9, BLTP3B, PXK, BEAN1, DDR2, ADA2, LIG4, C20orf203, MSS51, TMEM256, XKR6, PHF21A, VAMP7, ACVR1B, STON1, TET1, CSNK2A2, PIK3C2A, NR4A1, LGI4, RUMY4, UVRAG, TRIM8, ELK4, HTR1D, SORL1, ZFC3H1, DRAXIN, FIG4, RASSF4, PRPF40B, IMPDH2, KIF27, ACAP1, DENND4A, ANKRD1, TMEM41B, CRX, TAF1D, CAMLG, AOC2, SLC60A2, PRRT2, HIF3A, TBC1D15, RASAL2, DNAH2, DNAH10, TTYH1, CRABP2, PHYH, GPR173, TH, EIF3F, XRN1, SNTB2, SPINT2, SOCS4, RUMY1, SHE, SERPINF1, TFRC, AMY2B, SHH, BMP8B, TRPV4, MACIR, INPP5J, TBC1D26, DMGDH, ZNF699, NAALAD2, SKIL, TMEM38A, CCNB3, KLF15, PABPC1, MORC3, SPATA24, COX7A2L, VAMP4, GOT1, KLHL11, EIF3H, OPA1, CACNA1I, TDRP, RINL, RHOT1, LCORL, RASD2, KCNT2, RPS19, TUBE1, OR7D2, MEIOB, PPP1R16B, FZD3, ILDR2, RPL3, MFAP4, USO1, ZFP36L1, LMOD1, THBS4, PCDHA13, KDM5B, PNCK, BCL3, TMEM38B, IKZF5, DIAPH2, SLC26A7, GALNT2, GRK3, HSD17B11, WDR17, ALG10B, PAPPA, BLTP3A, REL, PRAM1, TAP2, GNB4, NFAT5, TFAP2E, ZNF175, ZNF641, WNT7A, ZNF711, HABP4, TM7SF3, ATXN2, TRIM66, TEP1, ASCC3, ZBTB10, FAHD2B, CRIP1, DNAJC21, EPG5, PDHX, TNKS, KLHL15, KIF5B, TRMT11, RPS27L, STK39, TRPC1, RGS9BP, POU3F2, CILP2, NCOA3, LITAF, SLC26A5, SESN1, MN1, KIF21A, ZNF680, NEDD4, TRIB3, RNF169, NEK7, PIP4P2, METTL15, EIF1B, BKGD, MERTK, KHDC3L, VWDE, WDFY1, SLC71A1, VPS54, CEBPZOS, NKX6-2, IGBP1, TCEA1, CXXC4, ZRANB1, BRWD1, BCAM, TSC22D3, PLAG1, ZNF621, SACK1G, BTN3A3, ABCB7, PRRG1, ZHX2, MPIG6B, MSMO1, P2RX3, LRRC23, SEC24B, ALDH1L1, ARHGAP36, SHOC1, GADD45B, STRA6, ACER2, PHLDA3, MUC19, NDUFB5, ZEB1, KLF9, ATXN2L, YBX3, SUMF2, GUCA1A, IL11, UFL1, PRDM1, CDC40, PLK3, ZSWIM6, LRIG2, TPCN1, STX16, MGAT4A, TLCD2, CBL, PYGO1, TBC1D5, EDA2R, BBX, UQCRC2, DNAJB4, PTAR1, SERPINB9, CNNM2, GPR108, TNXB, ARFGAP3, FGGY, PHLDB3, SSBP2, H2BC15, BTBD8, KIF17, FIGN, ZNF449, MTX3, EML2, EIF2A, ACSS2, TAMALIN, R3HDM2, PPIL3, CS, ATP7A, APOE, VWA5B1, FGFR1OP2, PTPDC1, FADS3, GATAD2B, OSGIN1, ZFAND1, GATAD1, CLEC4A, OPLAH, GRAMD1C, CD70, PCLO, DMBX1, MTHFD2, APOBEC3F, PTK6, RICTOR, QPRT, ZNF506, CASD1, LCOR, PPP1R3E, ZNF382, PCDHGA12, ALX3, CFAP97, SLC39A14, DNAJB14, ZNF277, CCDC38, ACKR4, EIF3E, YARS1, PROB1, CNIH1, TNRC6B, IFRD1, PALS1, SLC30A7, CASK, LGR4, CCNB1IP1, AEBP1, BACH1, SENP7, SCML1, GRPEL2, PRKAA2, MED13L, SEC24A, ITSN2, PHYKPL, SLC16A6, TBC1D32, PER3, ADM2, NKPD1, KLHDC10, ZNF736, PTCHD4, CCDC33, NXPE3, CBFA2T2, TNKS2, GPCPD1, KNDC1, SESN2, ATXN3, C4orf33, SLC44A5, SLC27A3, KDELR1, ATP11B, ADGRG3, PGF, SMIM14, CDH8, RUNX3, ANKRD63, CD72, SNAI3, DSC3, TIPRL, ZNF460, NKAP, RASL12, ZNF709, MORN4, LCA5, DDX25, GAN, SLC2A12, SLC2A4, DNAH14, AMZ2, NLK, ZNF264, NUDT12, MARCHF1, DGKH, ZNF846, RASSF8, SC5D, PURB, SOX2, XPOT, ZC3H6, ZNF555, LTA4H, SCAI, DRAM2, SLC13A4, ANGPTL3, IMPG1, RAB3C, TXNDC16, OSBPL1A, NGEF, MYO15B, NBAS, PDP2, GAS2L3, AOC3, ERN1, RRAS, HERC4, PIK3IP1, FDFT1, HS6ST1, TFPI2, CPLX3, TTC21A, DCP1B, CAPRIN2, GALK2, GFPT1, SEMA5B, LVRN, RNF150, EEA1, KCNA7, MGMT, GOLGA4, N4BP2L2, C2, NOMO1, ERMP1, SPRYD7, SYDE2, CYP3A4, SLC25A36, RASA3, PTPRU, SNAPC3, GPR17, RPRD1A, TRPM4, LPXN, AKT3, KCNJ2, AARS1, PREPL, ADGRA2, PLIN5, PRRC1, USP53, JAG1, MYO15A, KIAA1958, BTN3A1, SMTNL1, ZNF391, TMC7, MST1, DZIP1, GAB2, SGK2, MTMR3, LGMN, EPHX2, EIF1, IFITM10, WDR87, KPNA5, PUS10, LETMD1, COQ8A, FAXDC2, ARL5B, CACNG7, NAMPT, DRAM1, SLC35D2, EXPH5, MARCHF6, CCDC90B, FUT3, CCDC163, N4BP2, CACNB4, ZFYVE16, ITPRIPL2, BRMS1L, ASIC3, IRF2BP2, ACTN2, RBMS2, RASA1, DORIP1, ZNF138, SCN4A, GPRC5C, GLCCI1, AKNA, BTG3, MEIOC, ZNF573, TAC3, VIPAS39, RDH16, NTS, G2E3, GPATCH2L, CLDN11, CCDC191, SEMA6B, BTAF1, AXL, XYLT1, MISO1, ZNF83, CADM2, TP53INP1, POLR1D, DYNC2LI1, RDM1, EGFL6, DDIT3, ADCYAP1R1, SHMT2, FAM227A, SPCS3, STARD4, GIPR, C9orf72, GK5, INCA1, MYO6, SNX13, DYM, PDPN, HELB, TOX, UBE2E2, MNAT1, PRKX, OSBPL7, LNPEP, ERVW-1, RIC1, ACBD4, FOXN4, RIMS3, N4BP2L1, LAMP3, CASTOR1, RAD17, GOPC, ARSG, TAS2R31, AKAP8L, SMAD5, ACSF2, MARK4, YIPF4, CTH, PEX13, ZDBF2, HHIP, STC2, NPR3, FBXW7, GSN, ADAMTSL4, ZNF563, PAAF1, SGCG, NHLRC2, LSMEM1, SEMA3D, HADHA, RPL35A, RMND5A, BBS2, POLR3GL, MORC4, CES3, LIF, RBM33, APOBEC3C, ZKSCAN1, TMEM161B, TMEM42, IAPP, HAX1, WDFY2, SDHAF4, CEP126, MAP2K5, FGF2, CLMN, PRKCG, RUMY2, PHF7, TIMP1, EPOR, CFAP126, PDE6B, AMT, SFT2D1, POFUT2, CCNH, FBXO16, CA5B, RAB4A, TMEM68, HERC5, JAK2, AGO3, UBXN1, CALCOCO2, YPEL2, MYRF, CAPN6, ZMYM5, ATP8B3, RRM2B, MBNL2, CHIC1, TMEM225B, ZNF226, BTN3A2, FOXK1, MICA, APOOL, COG6, CEBPB

Column: mmc2.xlsx-Figure_S3E-Overlapped_genes_900_genes
Genes (863): PTPRB, RBM8A, GIGYF1, UCK2, TEAD2, FBN3, RPP25L, TOPBP1, TMSB15A, EWSR1, KCNN1, POLD3, E2F4, RCC1, SH3GL3, CUX2, RNPS1, ETV1, BANF1, TRABD, CENPW, RRP1B, SUV39H1, SFRP2, ODAD2, ADAMTS20, LZTS2, FKBPL, TOMM5, FLT4, ADGRB1, GGA2, DTL, TLNRD1, DAZAP1, DDIAS, UQCC3, H2AX, NCAPH, ZNF689, FREM2, H2AZ1, E2F8, EGFL7, DSP, TTLL12, PTMA, NUDT1, TCOF1, TYMS, PCDH19, RBBP8, DSCC1, PAXX, FIGNL1, NXT1, CALHM2, SRSF9, DNAH11, MRPL12, CHTF18, EIF4EBP2, RANBP1, ELP6, HSPD1, EHMT1, ALDH18A1, SNRPG, NAA38, CCNE1, EPHB4, TK1, EXOSC5, HDHD5, RUVBL2, PUS7, FZD8, CCNE2, PKN3, SSRP1, NEFH, HELLS, PINX1, NAV1, ZIC1, PLSCR1, CENPO, SREBF1, SNRPB, WEE1, CDCA2, PASK, PFKFB4, RMI1, KCNS3, RPIA, DEPDC1B, SDC1, XRCC5, CDCA7L, FAM161A, TMEM39B, PLPP7, WDR18, FST, NOTCH4, EEFSEC, HOMER3, DKC1, SAMD1, POP1, STEAP1B, ABCB1, OSBPL10, OTULINL, HMGB1, FHOD3, LSR, PHTF1, LARGE2, ACIN1, TRA2B, MCMBP, NOP58, CHDH, MCM7, INTS9, AK2, GEMIN4, GLP1R, CDT1, FLRT2, SMPD4, TIMELESS, FXN, NT5DC2, DERL3, CENPT, BAZ1B, WWOX, XRCC2, PHETA1, EMILIN1, EXO1, ETS2, MAP3K11, HNRNPDL, ZNF691, GATAD2A, ANP32A, KIF26A, KRI1, INTS1, LRR1, SRSF1, CENPU, FASTKD4, MRPL11, TNFAIP8, TJP2, ARPC1B, CALHM5, DNA2, DUT, MKKS, SRSF10, ETV4, PSMG3, TMEM201, CDC45, SKP2, GEN1, PGBD5, AAAS, ATAD2, NDC80, ANAPC11, NFKBIE, PPIA, RRM2, ARHGEF19, UBE2I, IDH2, REPIN1, RAE1, KANK2, SLC29A4, RFWD3, HDAC3, SMC2, RSPO1, PPIL1, MLH1, RAVER1, RADIL, SULF1, SACK1D, SAC3D1, XRCC6, WDR5, SKA3, TUBB, LRAT, SHPK, DNAJB1, TENM3, PIMREG, EMILIN3, SLC5A6, HMGA2, MCM9, PCNA, FBRSL1, CNPY1, ZNF574, EFS, RUVBL1, GLI2, SLC25A10, LRRTM1, THEM6, XRCC3, SLC2A1, HPDL, CDC25A, EXOSC2, GMEB2, ZIK1, KLHL14, NARF, MCM10, G3BP1, FANCC, RCC1L, ZW10, NKAIN1, RNASEH2B, TRAF2, NOP14, DTYMK, EIF3B, FADS2, KHSRP, TMEM178A, NUP62, POLA1, POLR3K, PHF13, ZNF511, NUP50, KDM2B, FUZ, SIX5, ESPL1, ZNF395, CORO1A, GMNN, PRKCQ, CHRAC1, SEMA5A, MAF1, ARRB2, NRTN, ZNF787, RAD54L, MRPL14, NELFB, MAPK12, SRSF2, DIDO1, SRSF3, FARSB, TIMM8A, MCM2, CASP8AP2, ZNF837, H1-10, SP8, KCNK5, PAX3, SPON1, MCM4, KISS1R, RRM1, PAX5, CHEK1, ANKS6, MPV17L2, IGSF9, CABLES2, ITPRIPL1, ENTR1, CDC26, THRAP3, KNTC1, MRPL3, KIF11, PLEKHG3, RFC3, CSE1L, LRRC61, CDK2, SNRPE, DAXX, GINS2, TTF2, GLI3, ADRA2C, LGI2, SLC37A4, MACROH2A2, TEX15, ECE2, TIMCC, THOC6, COL9A1, CENPV, CASP2, PPFIA4, NOC2L, NR2F6, KIF4A, CLSPN, SLC27A5, BRPF1, POLA2, SLCO4A1, MCM8, TOP3A, TTF1, FGF17, NOP56, SRSF7, KPNB1, HAUS5, NPHP4, ADAMTS19, LHX5, NOP2, ABCC4, POLE, RFC5, SFMBT1, ILF3, EPHA7, TMEM177, LIMD2, WDR76, DUSP6, E2F7, SNRPA1, GPRIN2, SLFN13, POLE2, SLX9, HCFC1, UGT8, WSCD1, MCM6, PRMT5, HNRNPL, MYBL2, NAT10, PAICS, MRM2, ADM, MFSD2A, GNL3, BLM, PRMT2IP, SAE1, MYCN, FGF8, TUBB4B, UMPS, SSBP1, NT5DC3, ELP5, RPA3, RLF, DDX39A, TUBG1, WDR74, OTX1, GINS4, TFAP4, RCC2, DHX33, SACK1H, PDK1, MKI67, CSNK1G2, TEDC2, NUP88, ZSWIM9, PRKDC, MRPS26, NUP85, SNRNP70, CCDC15, TRIM27, TONSL, CCNB1, PGK1, FANCG, ALYREF, SRRT, BYSL, CTCF, PA2G4, AMD1, SVEP1, ZNF462, MCTS2, NTHL1, SEMA4D, PCSK1, PRXL2B, SNRPD1, CNOT9, FKBP5, PROK2, C1orf159, MTFP1, HMGB3, TOE1, TRABD2B, BIRC5, IGF2BP1, EN2, HAUS8, SPC25, LSM3, ZIC4, TRABD2A, SORCS3, GNB1L, PLEKHO2, TRMT6, SLC16A3, ANKRD9, C1orf115, XKRX, EED, SNRPD3, C1QTNF1, SYNE2, ARHGAP28, VRK1, ZNF598, CHAMP1, ZNF646, EME1, NME4, ZBTB24, RPRML, DDIT4L, UBAP2, FAR2, ZNF207, RELT, PALM2AKAP2, METTL26, LMNB2, TBX10, DCTPP1, ACTL6A, NUDT15, AATF, HUNK, UHRF1, AMOTL1, CYYR1, HCN1, MACROH2A1, HMGA1, LRFN1, FAM53A, EMX2, TIFA, CAPN15, TRAIP, KIF15, KDM3A, PCLAF, RAD51, RAD1, SLC19A3, HTRA3, WNT1, NDC1, ANAPC7, MAGOHB, ENKD1, HNRNPK, TACC3, PSMC3IP, MAP3K4, RBM14, XRN2, PAXIP1, LIG1, FEN1, OLIG1, SLC43A3, DHX34, AURKB, SEH1L, TERT, NUP210, TBC1D1, HAUS1, WNT5B, MPPED1, KIF18B, FREM1, CDCA7, TMEM44, WDR4, PIP5K1B, SLC25A19, AKR1B1, PGP, MGAT5B, SAFB, ASRGL1, ZNF367, RIOX1, KIFC1, PRIM1, BRSK2, DDX56, FEZF2, SMO, CCDC85C, PFAS, DHX15, CENPM, GABRD, MREG, GTSE1, FAM78A, ORC1, DPYSL5, CNOT3, NSD2, SIMC1, GJA4, KNOP1, EXOSC10, MYO19, CNOT10, N4BP3, HNRNPAB, SIVA1, PDE1B, FANCL, FBXL14, MTRR, DARS2, RBM15B, SFPQ, ASF1B, HILPDA, ZNF473, SUPT16H, ERBB3, GPR143, FBXO5, FBLN1, NAE1, CBX2, FBXL19, ADAMTS8, DYDC2, POLD1, ZNF497, INAVA, GINS1, MYO1B, FANCA, KIF24, SNRNP40, CCAR2, RPA2, ERCC6L, SPHK1, SMARCC1, KIF22, SP5, LBR, NPM3, PPM1G, CD247, BTBD17, TBC1D4, ZWINT, ZMYND19, ALPL, PARD6G, PRPF4, IMPDH1, TSEN54, LRRC8C, TUBA1B, TIPIN, NSMCE4A, NXPH2, LAS1L, SUV39H2, FOXM1, C2orf81, PARP1, MFAP2, DERA, BOP1, HPRT1, PPIF, TEX10, PPP1R17, DNMT1, PLK4, ALDH16A1, GUCD1, METTL1, EMID1, SLC38A4, VAX1, CLMP, STAC, DGCR8, RBM10, H2BC9, AMH, SIN3A, FANCD2, E2F3, ZBED4, NOS2, CDCA5, MMP11, KCNK2, NOC4L, RFC2, EMP2, BRCA1, CYB5B, DCLRE1A, ZNF114, SYCE1L, MRGBP, KCNK1, NUCLEOLIN, MDN1, NCAPH2, USP1, DNAAF2, CROCC, UNG, CDCA4, CMTM1, BRAT1, TCF3, ZNF215, DIAPH1, TEAD4, IPO4, WDR33, SUMO3, RALY, TGS1, SART1, NIF3L1, CHTF8, DSN1, PKMYT1, LIN28A, REXO1, NCAPG, TICRR, CACYBP, INTS6L, PCNT, FBXO46, KCNC1, POLR2D, MDC1, AIRIM, ERH, RABL6, FKBP3, ZIC3, TOMM40, DOC2A, FSD1, ARHGAP17, SPC24, PHLDB2, INSM2, EGR2, CDC5L, NOL11, YDJC, DDX11, LMNB1, GPR153, BMP6, TMPO, TEDC1, SAPCD2, C11orf24, TST, CCNJ, SHMT1, POLE3, TLL1, SCN5A, MCM5, LSM4, ACOT7, ERVMER34-1, MIX23, RIMS4, BEND3, SEPHS1, POLD2, PHF5A, GPANK1, NKX2-8, CCT5, RAI1, TCF7, SOX1, MSANTD2, ARHGAP22, UNC119B, PRIM2, ZC3H12B, PTBP1, HNRNPD, PDGFRA, OLIG3, SIGMAR1, CENPN, KIT, GASK1A, ENOX2, ARG2, HMGN2, ELAC2, GLB1L2, HNRNPA2B1, TMEM88, LSM7, DSC2, HDC, SF1, HNRNPU, BMS1, IKZF1, CPAP, CENPF, DNAJC9, SMARCA4, DEK, SETD1A, ELN, FIRRM, KCNQ2, MVK, CCDC150, CCDC57, MBNL3, NUP153, DUSP9, STIP1, GALNT12, MSH6, TMCO6, PGAM5, ENY2, FANCI, HAUS7, MTA2, COL2A1, HMGN5, NUP160, MELK, HIRIP3, RHOT2, RMI2, CPSF4, ZBTB12, PABPC4, NCKIPSD, PABPN1, CLK2, KANSL3, VARS1, EXOSC9, C21orf58, PSPC1, SAP30, HMMR, HSD11B2, URB2, RD3, KCNH5, THOP1, HMBS, ADAMTS1, GRWD1, PRPS2, AGTR1, TRIP13, DHCR24, RAD18, CCNF, RFC4, PLIN2, SNRPF, NOL12, NASP, HNRNPA0, EZH2, MAP2K1, SF3A3, SIPA1, SNX22, NR2E1, IMPA2, SNRPC, DNMT3B, ENO1, EDARADD, DDX46, MCM3, LIPT2, ORC6, RAN, SPRED2, E2F1, HAT1, NUP188, RASL11B, CHRNA5, ITPKA, COL18A1, WNT10B, MSH2, RNASEH2A, SMYD2, EFNA2, PPRC1, SMYD5, LY6E, C1orf35, EPOP, SMARCD2, TPI1, NOLC1, LEF1, WDR90

Column: mmc2.xlsx-Figure_S3E-Only_in_Down_in_High-ROS_NPC_1171_genes
Genes (1111): C14orf132, PARK7, CFAP410, LAGE3, TMEM198, BRINP2, POLR2E, RAB35, SP9, RABL2B, TLCD3A, ZBTB45, PIH1D1, BID, BRI3BP, TKTL1, AP1S3, DAGLA, POMT2, UCP3, ST6GAL2, FHDC1, FAM107B, CHST2, RAB5IF, FZR1, SHROOM3, CHD5, PSMC5, CYP27B1, ETV5, C19orf25, MAEA, IFT22, HECW1, MFAP1, UBE2N, KHK, AIM2, SIRT7, TRAPPC2L, INTS5, MRPL4, ERI3, VIPR2, GRPEL1, TP53I3, CYP26B1, ISLR2, SLC25A17, ATAD3B, POLR2J, SAMD5, MRPL23, DPYSL4, ISCA1, AKT1S1, CCNO, RRP1, RNF145, ZFPM2, MEIS2, AP5S1, C8orf82, ALKBH4, CYB561A3, DUS3L, STK25, NIFK, ITPRIP, RSPO2, NCLN, CD320, CCDC137, PIERCE1, TP53BP1, GRM5, NPTX1, MAOB, B4GALT2, PCGF6, MED20, DSEL, PGAM1, ZNRD2, HSPBP1, CPNE4, MTUS2, TMEM200A, FGF18, LRRC45, PPP1CA, PFN1, HSPA2, NXF1, ITPA, MSRB3, SCN9A, RASGRF1, RNF40, SPEF1, HSPH1, MYL6, PDGFRL, GMPPB, RRP12, TAFA5, THAP11, CTXN1, PRPF31, DLK2, THAP7, ASB16, ARF6, LRRC8A, STS, MED31, UROS, RBM19, FASTK, TSPAN2, MYO5C, KLHL25, DHRS13, MGAT1, U2AF2, PTPN5, PPP4R1, RTL6, ADRM1, CFAP184, CHST6, HYLS1, MAPK8IP2, CCDC92, KIRREL3, TUBB6, SAMHD1, NEDD9, ARHGAP31, SNAPC4, CNTNAP2, MACF1, CSRP2, ZNHIT2, PSMG4, ANAPC2, CDHR2, EGLN1, NKAIN2, SURF2, CCKBR, JAKMIP1, BCLAF1, LYPD1, POP7, CHD3, FAM124A, RALGDS, UBB, DDX51, OLFML2B, DBN1, CELF5, FADD, IFRD2, TAF5L, DISP2, MRTO4, CFL1, SLC25A53, PPAN, AP3B2, BRF1, SLC38A5, FIBP, ICMT, STAG1, H4C11, LRFN3, NIP7, ALDOA, ZNF551, C1QBP, RSPO3, MAP3K14, COMTD1, ZSWIM5, ABCF2, ANTKMT, ARF3, AVEN, STC1, UTP14A, GALE, FRMD8, RNF166, DCLK3, ZNF658, PAK1IP1, ZSCAN25, CYBC1, TENM4, PLXNB1, PIP5K1C, CDK4, JMJD8, INPP5F, TMEM237, DCAF6, MSC, HSPE1, ITGAE, AGTRAP, RBP1, AXIN2, WDR46, SF3B4, RIMKLA, MSX2, GRM3, PSRC1, UBTF, CSKMT, SPTB, SMIM10L1, TFAP2B, PKIA, MEIS1, MEPCE, SMG5, PDF, LRP3, SPRY1, PRELID1, PRR22, AHSA1, C11orf68, CCDC85B, UTP4, UCK1, FAM20C, ZBTB2, SPDYE3, NCOA5, PXMP2, CEND1, NCBP2AS2, AARD, NUTM2B, ESYT1, MESD, B4GALT7, TMEM140, R3HCC1, DUSP26, CRIP2, METRN, ERC1, FOXD4, TIGD5, ACRV1, MRM3, USP5, SETMAR, EGLN3, ACOT2, LRRTM3, TSR1, NACC1, LARGE1, TBCD, ADGRF3, GPR161, NOL10, LYPD6, SLC18A3, ZNF239, EIF5, ADAT3, MTHFD1, IFI44, BSN, DPH7, CAMK1, ELOVL2, TXNL4B, SLC61A1, ELAC1, TSR3, GMDS, ACOT1, SRSF6, UNCX, PPP1R14B, FNTB, ZNF76, GJD2, PTGER3, RANBP3, PGS1, FAM133B, VCL, COMMD5, CCDC177, SLC1A1, OGFR, GPATCH4, STX18, NME1, MYBBP1A, ADPRS, PPP1R16A, TRMT61A, BORCS8, PHB1, SCARA3, LRRC4, DPP3, BRINP1, CD2BP2, DPH2, NOXO1, CTU2, B4GALNT1, PLCB3, LANCL2, VSNL1, QRICH2, RRP7A, MED11, LDHA, COMMD9, MED16, BLTP2, STK32B, PIH1D2, NUDT18, RELN, MPDU1, TRAPPC5, RER1, ANKRD11, OLFM1, MYT1L, NDUFA12, ARMH3, MRM1, MME, STMN3, MAPK11, FOXRED2, MAP6D1, CABLES1, TIMM13, GPI, IL17RD, ARPC4, KDM2A, ZNF668, RALGAPA2, FSCN1, FAM174C, TDG, EEF2KMT, CTDP1, ZNF512B, GNA11, SHQ1, SPAG1, ATMIN, CARS2, CACNA1A, DGCR6L, CHST9, EIF5A, PSMA7, KIF7, INPP5K, FAM81A, NICOL1, QTRT1, CCDC88C, CD9, MBLAC1, TLE1, SST, CDC37, TCF15, SLC19A1, MEGF11, DOK3, CXCL12, FBXL6, CYB5D1, BRPF3, AJM1, SLA, SLC35A4, MED26, DYNC2I2, RNF43, MEA1, HES6, MRPL41, SLBP, GSX1, NCBP1, APRT, SDF2L1, GHR, CCDC142, ORAI2, EOMES, ARMC9, TMEM74, E4F1, PDE2A, CNDP2, RFX1, MARCKSL1, PARP10, ID2, LYPLA2, SNN, POLR2L, BAG1, MAT2A, GOLGA7B, SDHAF2, DNAJB6, SLC33A2, ILKAP, PMM2, CUL1, SIPA1L1, TEX261, VAX2, GRIK1, STARD7, LIAT1, CALM1, STX10, TCEAL2, POLR1G, LRRC10B, NUDT10, FAM13B, NPAS4, GBX2, ABCF1, ATP10A, REX1BD, CHUK, TMEM121, MED22, SRM, TAC1, LRFN4, FMNL1, DMRTA2, UFD1, NEUROG2, PDGFD, RAP1GAP, C8orf58, CD101, SLC35E3, AMPD3, SLC18A1, EFR3B, TACC2, LRRC3B, RUNDC1, RRS1, GAD2, HMX1, CBR3, APEX2, MSRB1, DISP3, TBC1D22A, NHP2, FOXF1, ISL1, PIK3R2, ST6GALNAC3, PTPRN2, ZNF653, MAPK7, MRPL57, PIGW, BPHL, CHCHD1, SPOCK1, PSMD3, THSD7B, TSFM, RTL8B, CHRNB2, FABP5, CLN6, DLGAP3, CACTIN, CASP6, RAB8A, SEL1L3, AP5B1, FBXL18, TMEM115, NDUFA6, NRXN3, LRRC59, CSK, TEK, DNAAF19, CFAP46, UBR7, PSME3, LGI1, VWA7, RTN2, GABRB2, SLC38A12, HMOX2, CDH20, COA4, ITPK1, TPGS1, SETD1B, ATP5MC1, TADA2A, CDON, EML1, INA, HYAL3, XXYLT1, PTPRO, SEPTIN5, RBM42, MAD2L1BP, TMEM179, GTF3C6, PRR7, SCFD2, BZW1, TSNAXIP1, KLHDC9, DGKZ, TNIP1, SURF6, CENPB, ZDHHC14, CDK2AP1, SPTBN2, LMF2, ARHGEF1, SEZ6L, NUBP2, B9D2, PRRX1, EBNA1BP2, MTOR, AMIGO3, GTF3A, TXNDC17, CD34, CPVL, SCYL1, PWP2, NPLOC4, C12orf43, RIPK1, SH2D4A, DIS3L, SLC66A2, TMEM240, INO80, HK2, ING1, PAFAH1B3, KIAA0319, HIRA, MIPEP, TMEM109, MAP7D2, ZNF821, PIK3AP1, CD14, PDXP, FHL2, DYNLL1, ZIC5, DNAJC5, CFAP57, CPTP, SYP, UPF1, DPM2, CLTB, GPRIN1, PROM1, F8, COL15A1, ZNF48, BEX1, SYDE1, EIF6, FAIM, POP5, SPRN, ZNF771, SV2C, PSMC4, ZNF180, LMX1B, TELO2, HEATR3, GLTPD2, TCP1, TGFB3, KCNA1, EIF4G1, CALHM6, OTUB1, NKD1, ARPP21, ARFRP1, TTC9, IKBKG, IGFBP2, SYT3, DPF1, RGS12, CNP, HNRNPM, RPGRIP1L, ASCL1, DDX20, UQCRQ, SKI, EIF4A3, THY1, ZNF326, TUSC1, CSMD2, CAMK2B, SBK1, C4orf36, HENMT1, RGS19, CSTF2, TEKT4, ENDOG, LIME1, GPLD1, MCF2L, CBLN1, TTBK1, POLR3B, MYLK, CCND3, RTKN, NABP2, CYB561, DAG1, ZNF142, DNAJC7, LGR5, ZNF112, TMEM160, MCRS1, EMC8, SERTAD4, CEP15, ZNF853, EXOSC6, SPHK2, EID2, ADI1, PPP5C, WNK2, VDAC3, UTP20, ZMIZ2, TMEM255A, DHX37, PTAFR, SLC4A3, ZBED1, NDST1, DDX1, PPP1R11, SPOUT1, POLR1A, ARHGAP39, HSPA8, PIPOX, SRD5A3, KLHDC3, PCDH15, ZFTA, PHOX2B, LPL, NSG1, ADPRHL1, NEURL1, LTV1, SYT10, CUL4A, SMOC2, BCL7C, SCAND1, TIMM8B, AURKAIP1, CCNQ, DCLRE1B, MCOLN1, DNAAF5, SCN1A, HSD17B10, HNRNPF, ROPN1L, METTL13, ZNF385B, KLHL22, RAB15, BTBD6, MLLT1, FAM174B, DOCK10, ASB13, PKM, SLC38A10, GLUD2, SHANK1, GADD45GIP1, HSP90AA1, BNIP3, AIF1L, SLC35E2B, CAMKK2, MBD3, CSRP1, ISM1, ZNF446, TPM3, CDC123, FAM32A, DPCD, PAF1, PGBD2, KLHL29, ARMC6, HRAS, PCDH10, CD24, RIC8A, ZNF75A, RBMXL1, PHF23, DYNLL2, FBXO41, SOX12, ENHO, GRIN1, ESRRA, IP6K1, MYO9B, DMTN, TBR1, THTPA, DNAJC30, BAG5, MRPS34, DBI, HRH2, THUMPD3, DNLZ, ZNRF1, PDCD6, PLPPR3, DCHS1, CHMP1A, SSNA1, PSMD14, L3MBTL2, DUSP12, PSMD7, UBALD1, TMEM151B, RAPGEF5, TFAP2A, LRWD1, ICAM3, MICOS10, DOHH, HAPLN4, DENR, RBM3, DNAJC11, PRDX2, ZNF747, IMP3, NDUFB2, IFT70A, ANKRD37, TNC, C1orf216, SIRT6, TRAPPC12, PLEKHJ1, LHX8, LRRC3, MRPL20, DLX5, KIAA1549L, APBA2, PTOV1, PAX6, DGCR2, MEX3D, NREP, METAP1D, BRCC3, TMEM14B, LBH, DNAJA1, TMEM98, TSPAN4, DHX9, ATAD3A, APC2, HAS3, DIRAS1, IRS1, EMX1, HM13, POLR3H, RAB36, CLUH, ZDHHC16, UCKL1, SCAF1, SELENOH, CLPTM1, TPBG, VWA1, TAF6L, TATDN2, SPRY2, SAMD14, DDX23, ZC3HAV1L, GPR88, PANX1, NBPF1, SERP2, TMEM250, NDUFS6, IRF2BP1, CELSR3, IQCN, ROR1, MAGI1, EVC2, SLC9C2, PCSK2, ATP5F1D, SAXO2, ADAMTS9, PRMT7, ITGB1BP1, CDR2L, ARSL, CDH6, AKAP5, NFKBIA, DDX28, FBXW9, DUSP23, ABRACL, ABHD17A, DUSP4, CCDC102A, BIN3, PPP4C, EPHB6, PLXNA4, EN1, SUMO1, ZBTB14, SLC52A2, FIZ1, ZNF232, BOLA3, ZNF804A, KCND2, ABLIM3, C3orf70, MRPS12, RAB11B, NOL6, LRRC26, NELL1, NUDT22, GON7, ADCY1, GFRA2, RAB9B, DAPK2, MDH1B, FAAP100, PES1, ECHS1, ST6GALNAC5, KBTBD4, WTIP, TNS3, ARPC5L, C1QTNF2, ST8SIA5, SGTA, AKAP1, SYT5, OGFOD3, CALN1, TRMT2A, CHAC2, PDE1A, STOX1, SLC25A22, CHMP6, COL11A1, SLC39A3, YWHAH, SYNCRIP, NELFCD, PPIL2, BCL11A, TIMM10, TRIR, MT2A, JOSD2, SERPINB8, RHBDD3, PUSL1, B3GLCT, SLIRP, PRDM11, TREX1, TXNL4A, POLR2F, PDSS1, INTS15, KCTD15, BAHCC1, EFCAB12, PRPF19, MMP25, SMIM12, BCCIP, ATP2B1, DOK1, RHOBTB1, RIBC2, PSMD2, CITED4, OGG1, BCL7B, CHRNA10, LPAR1, RNASEH2C, CC2D2B, HMG20B, LRRC17, BRMS1, CXXC1, LSG1, OXLD1, COL24A1, ZC3H4, FAM89B, TRPM3, ST8SIA3, CAMK2N2, BDH1, CACNG4, TMEFF2, BCL11B, SNRNP25, SEMA6C, PHRF1, TIGD3, CYB5D2, COL14A1, SLITRK6, RPUSD2, IGSF21, TOR3A, SGK1, RNF126, SRCAP, CCDC124, TLN2, KCNA6, SSTR2, MCAT, ARLN, GRM8, PCYT1B, VASH1, CEP170B, ATOH8, TANGO6, DPP10, MATR3, PLEKHG4B, PRMT6, COMMD4, FBXL15, ARMCX2, PFKFB3, MOSPD3, NRGN, FEM1A, ANAPC15, SLC27A4, KCTD17, NNAT, GAPDH, CCT3, RRP9, CCDC86, KCNQ3, RBL1, GRIK3, SPIRE2, RHOBTB2, RRP36, BAP1, B3GALT6, CRLS1, NETO2, RPUSD1, TIMM23, TRIL, ABCF3, PKIG, GALNT10, IPO9, SIRPA, LPCAT1, NUTF2, NPY1R, EFNB2, DNTTIP2, SARM1, TRMO, SMIM3, PICK1, SNF8, FAM78B, ANKS1B, DBNL, FASTKD5, CNIH2, LRRC14, ARHGDIA, TMEM165, RTN1, FOXP1, SH3PXD2B, POLR1B, COQ4, GNG4, CHSY1, NUDC, LIMD1, PI4KA, YWHAB, SYT6, TLL2, NTMT1, ACTB, RABIF, NDUFAF8, CDH24, DEXI, LHX2, GFUS, C2CD3, BMP1, NTM, PSMD1, NUTM2D, PLEKHO1, TFDP1, PSMC3, PCNX3, FAAP20, ZSCAN5A, TPM1, SYT4, RET, MYH10, ATP8A2, B3GAT2, TALDO1, RSPH4A, MRAS
